Paper: PMC7545078
Gene lists read by software from the paper's tables and supplementary files (Rummagene). Names were converted to human gene symbols, whatever the organism studied; row order is not kept.

Column: iovs-61-12-3_s003.xlsx-motif_result_summary_DEG_updown-Unnamed_10
Caption: OIP5-AS1. We found that the transcription factor TFAP2A had the most predicted binding sites (**Supplementary Table S2**)  Supplement 3
Genes (100): AHR, ARID5A, ATF2, BACH2, BCL6, BHLHE40, BHLHE41, BMAL2, CEBPG, CREB3L2, ELF3, ELF4, EP300, EPAS1, FOSL2, FOXK2, FOXO1, FOXP1, FUBP1, GATA3, GLIS2, GLIS3, HES1, HEY1, HEY2, HIC2, HMX1, ID1, ID4, IKZF2, IRF1, IRF3, IRF7, IRF9, KLF12, KLF13, KLF3, KLF4, KLF5, KLF6, KLF7, KLF9, MAFK, MEF2A, MEIS1, MLX, MSX2, MTF1, MYBL1, MYCN, MYEF2, MYNN, NFAT5, NFATC1, NFIA, NFIC, NKX3-1, NPAS2, NR3C1, NR3C2, NR4A2, PATZ1, PAX6, PLAG1, PLAGL1, PPARG, PROX1, PRRX1, REL, RFX2, RHOXF1, RREB1, RUNX1, SMAD3, SMAD6, SMAD9, SOAT1, SOX15, SOX4, SOX6, SOX8, STAT2, STAT3, STAT4, STAT6, TCF4, TEAD2, TEAD4, TFAP2A, TFAP2C, TGIF1, TP53, VEZF1, ZBTB7C, ZEB1, ZFP82, ZNF217, ZNF382, ZNF589, ZNF708
